Paper: PMC11357346
Gene lists read by software from the paper's tables and supplementary files (Rummagene). Names were converted to human gene symbols, whatever the organism studied; row order is not kept.

Column: elife-92806-supp1.xlsx-SV2_gene_list-input_term
Genes (56): GPR141, ARL3, CXCR5, FZD3, RGS7, RGS14, ENTPD8, GPR173, ARHGAP33, GNG3, ADRA2C, DCTN1, MTOR, OR5P3, CNR1, GNA15, ACKR5, ENTPD7, ADGRF5, NUDT15, OR3A1, OR2B2, GCGR, PRLHR, PDPK1, OPRK1, CALCRL, KIF3C, PTPN11, NPY2R, TBC1D17, GPR50, OR1A2, LHCGR, VAMP2, MYH1, NF2, CCR1, MYO1B, CORO1C, MYO9B, SNAP25, GPR26, OSBPL1A, ARF1, GNB3, TACR3, GPR17, GPR39, AKT1, TMED5, TBC1D2, TRHR, VN1R5, HTR2C, CCRL2

Column: elife-92806-supp1.xlsx-SV2_gene_list-mapped_gene
Genes (63): MYO10, TACR3, GPR26, MYO9B, ARHGAP33, RAB4A, GNG3, RAB8A, NF2, TRHR, RGS14, PTPN11, GPR173, RAC1, SNAP25, LHCGR, CCR1, PRLHR, OSBPL1A, MTOR, TBC1D2, CNR1, FZD3, OPRK1, TBC1D17, KIF3C, MYH1, GPR141, CALCRL, ACKR5, GPR17, NPY2R, GPR39, OR3A1, GNA15, CORO1C, CCRL2, RGS7, OR1A2, CXCR5, GCGR, ENTPD7, TMED5, ENTPD8, GPR50, ARL3, ARF1, GNB3, ADRA2C, RAB11B, ADGRF5, NUDT15, HTR2C, OR2B2, PDPK1, RAB11FIP3, RAB10, AKT1, VAMP2, MYO1B, RABGAP1, OR5P3, DCTN1

Column: elife-92806-supp1.xlsx-SV2_-_Gene_List-input_term
Genes (25): ZNF41, KIAA1549, EAF1, MAP2K1, ARFGEF1, EHD4, TBC1D2, PI4K2A, CDC40, FAM234B, NHSL3, ATP5MC3, ATP6AP1, MAP6, CLTC, TDRD1, AP2M1, SURF1, SNX27, ZNF226, ZNF426, EED, ATP6V0E1, ZNF451, SERINC2

Column: elife-92806-supp1.xlsx-SV2_-_Gene_List-mapped_gene
Genes (38): PI4K2A, ATP5MC3, EAF1, ATP6AP1, MAP6, ZNF451, TANC1, CASZ1, EHD4, SNRNP48, SPATA20, YAE1, SNX27, MAP2K1, CCDC150, AP2M1, CLTC, TMEM102, ZNF426, ARFGEF1, SERINC2, TDRD1, NAA60, KIAA1549, ZNF41, NHSL3, SURF1, RHBDD3, FAM234B, ATP6V0E1, TPRX1, TMEM268, ZNF226, EED, CCDC92, SREK1IP1, TBC1D2, CDC40

Column: elife-92806-supp2.xlsx-BoNTA_regulators-input_term
Genes (81): TBC1D14, VPS35, HSPA4, HSPA14, NXN, MORN2, NOL7, PGPEP1, PRPF40A, TEX15, ASXL2, MUC5B, DYNLL1, MFAP1, CATSPER2, SKIC8, DCLRE1B, KCNJ9, WAS, KLHL7, NDUFA12, SYT12, TXNRD1, SERP1, TAAR2, IL20, ARHGAP22, TRPC5, SUSD3, GPD2, EIF3K, CXCL1, B4GALNT1, PUSL1, SNX1, KCNJ6, USP53, FGF21, IL20RA, ASPN, GPR22, MOCS2, MLST8, XAGE2, FAR2, VPS26A, CGN, MSRA, SCT, GNAS, ZDHHC19, MTCP1, CEP72, STRN3, KIF27, SRC, POLR2L, SMOX, FANCE, EIF4E2, SLC17A6, EPHB6, FBRS, TEX13A, SEC61G, SLF1, PILRA, PARK7, PCDHB7, LILRA2, TEX11, FAM120B, TXNDC17, ENTPD8, SNX27, TDRD1, SEC61B, ZCCHC2, SHLD2, ZNF586, ETV4

Column: elife-92806-supp2.xlsx-BoNTA_regulators-mapped_gene
Genes (90): ASXL2, ARHGAP22, FANCE, CC2D2A, TRAM1, SYT12, POLR2L, MFAP1, ZCCHC2, SLC17A6, TEX15, ZNF768, TXNRD1, SERP1, PCDHB7, IARS2, DCLRE1B, NXN, MOCS2, GNAS, PILRA, IL20, PGPEP1, SNX27, CATSPER2, IL20RA, EIF3K, GPD2, KIF27, MUC5B, ENTPD8, KCNJ9, SUSD3, SNX1, TBC1D14, ZNF586, WAS, MORN2, SRC, LILRA2, HSPA4, MSRA, ASPN, ETV4, CEP72, CXCL1, SEC61G, FGF21, NOL7, EPHB6, SHLD2, TAAR2, HSPA14, TRPC5, RBM41, PUSL1, NDUFA12, STRN3, USP53, TXNDC17, TDRD1, SKIC8, CGN, ZDHHC19, PRPF40A, PARK7, XAGE2, KCNJ6, SLF1, SCAI, B4GALNT1, FBXO2, MTCP1, DYNLL1, VPS26A, KLHL7, SMOX, FAR2, TMEM260, HYLS1, TEX13A, MLST8, TEX11, CCDC78, EIF4E2, SEC61B, GPR22, SCT, VPS35, FAM120B

Column: elife-92806-supp2.xlsx-BoNTA_-_regulators-input_term
Genes (34): RASEF, SUGT1, MMAA, PTPN6, MYO10, TRIM36, ILDR1, SAT1, GSN, INPP5B, PTPN11, LAMP2, RILP, TRRAP, DRG2, MAFF, RIPK2, PLPPR4, SELENON, MAP7, HOOK2, MET, GPC2, CLDN6, TANK, PSMF1, KDM8, GNG10, ROM1, MYL7, RPRM, THUMPD1, TNFAIP2, IL17D

Column: elife-92806-supp2.xlsx-BoNTA_-_regulators-mapped_gene
Genes (42): RASEF, PLPPR4, PSMF1, CEP76, TRIM36, SAT1, PTPN6, PTPN11, TANK, GPC2, CHAMP1, COLGALT2, RIPK2, THUMPD1, LYSMD2, ROM1, MMAA, SERINC5, SELENON, IL17D, HOOK2, TTLL11, GNG10, CLDN6, GSN, MET, RPRM, DRG2, MYL7, SUGT1, TRRAP, ILDR1, KDM8, TNFAIP2, MAFF, LAMP2, MYO10, INPP5B, TTC39B, RILP, MAP7, MRI1
